Paper: PMC3569438
Gene lists read by software from the paper's tables and supplementary files (Rummagene). Names were converted to human gene symbols, whatever the organism studied; row order is not kept.

Column: pone.0054962.pdf-1-SPARC_versus
Genes (28): MCM6, C17orf78, FOXQ1, SPARC, PIK3C2G, NIPAL1, SYDE2, CYP1A1, CIART, TMC5, ASIC5, UBE2U, UBLCP1, SLC7A11, PPIH, PER2, TMEM45A, CABYR, NDRG1, USP2, CCL19, THEM5, NPY, P2RY2, SLC34A2, CIDEC, LOXL4, TSKU
